Source: Rummagene, which extracts columns of genes from supplementary tables. Genes are given as human symbols even where the study used another organism, and not in the table's order.

Genes (7): ATP5PF, F2, F3, F5, F7, F8, F9
Column: 12896_2025_Article_1069.nxml-Table_5-F_code

Paper: PMC12681151
